Paper: PMC9901064
Source: Rummagene, which extracts columns of genes from supplementary tables. Genes are given as human symbols even where the study used another organism, and not in the table's order.

Column: media-2.xlsx-eTable_2-eTable_2_Cancer_predisposition_gene_list
Caption: the Children’s Oncology Group (COG) ANBL00B1 biology study, unselected for family history (Table 1, **eTable 1**)
Genes (161): WT1, VHL, CREBBP, ERCC1, ATM, DIS3L2, XRCC3, AXIN2, ZEB2, ATR, CDKN1B, TRIM37, SDHC, MLF1, MTAP, PAX5, MSH6, ITK, UROD, EGFR, MSH3, KIT, SLC25A13, SH2D1A, NEFL, POLD1, SHOC2, EDNRB, TMEM127, MEN1, RET, TERT, SOS1, PTPN11, FANCE, RUNX1, CDKN2A, GATA1, DOCK8, GPC3, GBA1, TSC2, HRAS, MAP2K1, EP300, MSH2, BRIP1, PTEN, ERCC2, SLX4, NKX2-1, CHEK2, BRAF, FANCB, RB1, SOS2, CPZ, MET, RAD51C, SDHAF2, BRCA2, NF2, PRKAR1A, CDKN1C, NRAS, HMBS, NF1, PTCH1, POLH, SMAD4, GDNF, FANCL, PRSS1, FANCG, DKC1, PHOX2B, PDGFRA, EZH2, ERCC5, PMS2, NSD1, PALB2, HACE1, XPC, EXT1, STK11, FAH, EXT2, STAT3, MUTYH, ALK, ERCC3, TGFBR1, FGFR2, SOX10, MLH1, SDHA, FANCI, APC, POLE, FANCF, KRAS, GATA2, TSC1, MAP2K2, FANCC, ELANE, FANCA, SMARCE1, LMO1, HSD17B12, DDB2, CDK4, CDH1, AR, XPA, SDHD, BAP1, WRN, FANCM, SERPINA1, FH, CDC73, SDHB, SBDS, SRY, RAF1, BUB1B, FGFR3, RAD51D, COL7A1, FANCD2, CYLD, RAD51, TP53, EPCAM, BARD1, BLM, SUFU, HFE, CBL, ERCC4, CEBPA, IKZF1, RAD50, RECQL4, BRCA1, MPL, SMARCB1, RHBDF2, MAX, FLCN, DUSP12, BMPR1A, WAS, NBN, DICER1, SMARCA4, GJB2, ABCB11, LIN28B

Column: media-2.xlsx-eTable_3-eTable_3_Pathogenic_P_and_Likely_Pathogenic_LP_variants_in_cancer_predisposition_genes_CPGs; media-2.xlsx-eTable_6-eTable_6_Enrichment_of_P-LP_variants_in_CPGs_in_neuroblastoma_vs_PMBB_no_tumor; media-2.xlsx-eTable_7-eTable_7_Enrichment_of_P-LP_variants_in_CPGs_in_neuroblastoma_vs_gnomAD_2_1
Caption: the Children’s Oncology Group (COG) ANBL00B1 biology study, unselected for family history (Table 1, **eTable 1**)
Genes (54): GBA1, NF1, CHEK2, ABCB11, MSH6, RAD51C, SDHA, PTCH1, SLC25A13, FANCD2, FANCI, ERCC2, PHOX2B, COL7A1, BRCA2, FANCM, GJB2, FANCC, BLM, FAH, MUTYH, SERPINA1, ERCC5, PALB2, MSH3, DICER1, TSC2, SBDS, FANCL, TRIM37, EZH2, ALK, FANCA, FANCF, BRCA1, FANCG, BRIP1, IKZF1, ERCC4, WRN, MLH1, BARD1, EGFR, MPL, ATM, FANCE, EXT2, AXIN2, BUB1B, SDHB, DOCK8, TP53, CDKN2A, PTPN11

Column: media-2.xlsx-eTable_3-Unnamed_2
Caption: the Children’s Oncology Group (COG) ANBL00B1 biology study, unselected for family history (Table 1, **eTable 1**)
Genes (55): DICER1, GBA1, MSH3, BLM, WRN, EZH2, RAD51C, SDHA, SDHB, ERCC5, TRIM37, EXT2, ATM, SLC25A13, FANCF, AXIN2, MSH6, BRCA2, ABCB11, FAH, BUB1B, BIVM-ERCC5, ERCC2, NF1, SERPINA1, PTPN11, CDKN2A, CHEK2, EGFR, FANCA, IKZF1, FANCE, DOCK8, GJB2, BRCA1, MPL, MLH1, PHOX2B, PTCH1, TP53, BARD1, PALB2, FANCM, FANCD2, ALK, MUTYH, SBDS, FANCG, FANCC, BRIP1, FANCL, COL7A1, FANCI, ERCC4, TSC2

Column: media-2.xlsx-eTable_3-Unnamed_42
Caption: the Children’s Oncology Group (COG) ANBL00B1 biology study, unselected for family history (Table 1, **eTable 1**)
Genes (53): BARD1, FANCE, TSC2, DOCK8, SERPINA1, MPL, FANCF, IKZF1, EZH2, FANCM, ATM, BRCA2, FANCL, ABCB11, MUTYH, PALB2, FANCA, CDKN2A, FAH, MSH3, SBDS, ERCC2, BRIP1, GBA1, MSH6, SLC25A13, PTCH1, TRIM37, BUB1B, RAD51C, ERCC4, GJB2, COL7A1, NF1, MLH1, SDHA, WRN, PTPN11, PHOX2B, FANCD2, FANCI, ALK, FANCC, AXIN2, BLM, TP53, FANCG, DICER1, EXT2, CHEK2, BRCA1, SDHB, EGFR

Column: media-2.xlsx-eTable_3-Unnamed_47
Caption: the Children’s Oncology Group (COG) ANBL00B1 biology study, unselected for family history (Table 1, **eTable 1**)
Genes (52): FANCG, GJB2, SERPINA1, ERCC4, FANCM, TSC2, IKZF1, BRCA2, BRCA1, EZH2, PHOX2B, TRIM37, ATM, SDHB, COL7A1, ERCC2, FAH, EXT2, RAD51C, FANCC, PTCH1, MPL, BRIP1, NF1, SLC25A13, BARD1, CDKN2A, SDHA, EGFR, AXIN2, MUTYH, FANCF, DOCK8, FANCI, ALK, FANCD2, TP53, BUB1B, GBA1, MSH3, MLH1, FANCL, BLM, SBDS, WRN, CHEK2, MSH6, PTPN11, FANCA, PALB2, FANCE, ABCB11

Column: media-2.xlsx-eTable_3-Unnamed_51
Caption: the Children’s Oncology Group (COG) ANBL00B1 biology study, unselected for family history (Table 1, **eTable 1**)
Genes (53): BRCA2, AXIN2, FANCF, ALK, PALB2, PTCH1, BRCA1, SDHA, ERCC4, FANCD2, FANCA, FANCI, MPL, IKZF1, EGFR, BUB1B, BLM, SDHB, TRIM37, MLH1, NF1, GJB2, FANCL, WRN, TP53, FANCE, MUTYH, FAH, FANCG, SERPINA1, MSH6, FANCC, MSH3, ERCC5, PHOX2B, DOCK8, EXT2, BARD1, SBDS, CDKN2A, GBA1, COL7A1, ATM, FANCM, CHEK2, EZH2, ABCB11, SLC25A13, BRIP1, TSC2, PTPN11, ERCC2, RAD51C
